Gene lists read by software from the paper's tables and supplementary files (Rummagene). Names were converted to human gene symbols, whatever the organism studied; row order is not kept.

Genes (299): TBX2 USP27X B3GLCT CYP2U1 ARID2 POU3F3 PITX1 MAP3K1 FARS2 ACE SKI CCDC22 EFTUD2 CEP63 FBXO11 COL9A2 ANO5 MAN1A2 ACTG1 MGAT2 WDR62 PLEKHG5 POLR3B XRCC1 CNTNAP2 OPA1 CRBN USP9X TUBA1A KANSL1 SLC6A8 CNKSR2 EYS HRAS ASAH1 BPTF ECEL1 ZBTB18 FLT4 HCFC1 MCM3AP OTX2 ANTXR2 KMT2A TBCE WDR45 PUF60 FGFR2 NF1 CAMK2B COL6A1 NEDD4L CENPE ALDH5A1 SDR9C7 PSAT1 TCF4 SMARCA4 ARSL DNAAF4 ZEB2 TBCK OCRL NFIA ALG9 POU3F4 SEC23B TG AP1S2 L1CAM PTEN FLNA LAS1L BBS2 IHH STK11 ELN PAFAH1B1 GPC3 PDGFRB GRIN1 LARS2 EEF1A2 IFT81 ADGRG1 MECP2 MC1R HNRNPR RECQL4 PRUNE1 RPL5 SMC1A PDZD7 TTC5 ANTXR1 WAC HUWE1 MYO18B ASCC3 MID2 CDH11 NEUROD2 SON FITM2 ARID1B MAOA GJA3 SEMA3E LIPA GRHL2 PEX1 TUBB3 FTO KIF11 BBS9 HPS5 ERCC5 FBXW11 MN1 TRPS1 MACF1 KDM5C COL9A3 CHKB LIG4 HDAC8 ADSL PHACTR1 COL2A1 PRDM5 JAG1 PQBP1 GLDN SETD5 KCNC1 DMPK FBXW7 TH TRIP12 SPTAN1 EHMT1 TCF12 BRAF SLC18A3 PIEZO1 SLC6A17 IFT74 TTC7A MSTO1 SLC9A6 ASXL1 KDM5B CPAMD8 ZIC2 RNF13 RIT1 TUBB4A PACS1 NBAS ZFHX4 WDR19 RYR1 KMT5B LRRC4C TRRAP SYNGAP1 ALG12 DYNC2H1 BCAP31 EP300 KCNB1 TTI2 COL6A2 TLK2 ANKRD11 PEX3 YWHAZ KAT6A IQSEC2 TMEM67 BMP2 TPM2 ASPM EXOSC3 KMT2D CDKL5 STXBP1 KCTD3 PHF6 TUBG1 ELFN1 HNRNPU ALG3 CC2D2A PLOD2 TPO METTL5 GORAB PURA DYNC1H1 FIG4 TET3 VPS33B SMARCB1 TBL1XR1 PDHX DOCK7 LGI4 EIF2S3 LAMA5 RARB CHD7 UBE3A TAF1 JAG2 AARS2 FRAS1 GLI3 PIEZO2 ATP1A1 WRAP53 TRIM37 NR2E3 DST TRIO ROBO1 TOR1A DSPP NCAPD3 WT1 PTCH1 TMEM260 BRAT1 KLHL7 MYO7A HTT DDX3X LRP5 PNKP FGFR1 POC1B ADNP MED12 CLDN10 PXDN ACTA1 CACNA1E CEP290 CHD2 RPL13 MEF2C GNAI3 ADPRS CREBBP SETBP1 SATB2 NUS1 CUL4B DCHS1 DNMT3A AHI1 SMARCA2 NSUN3 RARS1 CEP164 LOXHD1 RYR2 ARID1A UBA5 SPATA7 PAX6 SPINK5 SHANK3 POGZ SZT2 BICD2 SIAH1 PGAP1 MYH3 POMT2 EPG5 TERT KCNA1 KAT6B GRIN2A RIPK4 YWHAG CLCN4 GREB1L NSD1 LMNB1 MITF GATAD2B SPECC1L H1-4 DVL3 OFD1 GRIN2B PDHA1
Column: Supplementaryfile1.XLSX-Blad1-Gene

Paper: PMC12226303
